Paper: PMC3951200
Source: Rummagene, which extracts columns of genes from supplementary tables. Genes are given as human symbols even where the study used another organism, and not in the table's order.

Column: pone.0090240.s006.xlsx-MHC_Summary-Supplemental_Table_S6-D_Bobwhite_MHC_Summary
Caption: evidence for 37,851 annotation models, of which 15,759 represented unique genes and corresponding proteins (**Table S6**)  Summary of Putative Nuclear Annotation Models via GlimmerHMM and Blastx with Manual Annotation of the Mitochondria and a Synopsis of MHC Annotations. (XLSX)  Click here for additional data file
Genes (14): RACK1, CLEC2D, FLOT1, CIITA, CSNK2B, TNXB, TRIM27, HLA-A, BRD2, C4A, TAP2, TAP1, TRIM39, TRIM7
